Paper: PMC11305507
Source: Rummagene, which extracts columns of genes from supplementary tables. Genes are given as human symbols even where the study used another organism, and not in the table's order.

Column: IJD-69-256.nxml-Table_2-Biomarkers
Genes (6): IFNG, IL17A, IL22, TLR4, TNF, VEGFA
